Paper: PMC6955650
Source: Rummagene, which extracts columns of genes from supplementary tables. Genes are given as human symbols even where the study used another organism, and not in the table's order.

Column: ol-19-02-1137.nxml--Genes
Caption: significant focal gain >20% in 9.1% (2/22) of CRC samples compared with normal samples (**Table II**)  Fraction of significant CNVs of driver genes in colorectal cancer samplesGNASBRCA2SMAD4SOX9SUZ12FGFR3EGFREP300NCOR1TP53IGF1RFGFR4
Genes (12): BRCA2, EGFR, EP300, FGFR3, FGFR4, GNAS, IGF1R, NCOR1, SMAD4, SOX9, SUZ12, TP53
